Paper: PMC12184278
Source: Rummagene, which extracts columns of genes from supplementary tables. Genes are given as human symbols even where the study used another organism, and not in the table's order.

Column: JAH3-14-e039195-s001.pdf-2-Exposure
Genes (24): ADH1C APOA4 APOA5 APOB APOC3 C5 CALB2 CCDC80 CFHR3 CSK CSNK2B EHBP1 FOXO3 IL1RN IL6R INHBC KLC1 LRP4 LTBP4 MAP3K3 MCL1 MMP13 MSMP MST1

Column: JAH3-14-e039195-s001.pdf-3-NFKB1
Genes (13): OMG PCSK9 PDLIM4 PLAU PNKP RAB21 SHBG STAT3 TIMD4 TREML2 UBE2C ULK3 WWOX

Column: JAH3-14-e039195-s001.pdf-4-Exposure
Genes (24): ACY1 ADM2 AK1 AKR1C3 AMBP ANGPTL4 APCS APOA5 APOB APOC3 APOF APOL3 ASGR1 B3GAT3 BRD2 CADM3 CALB2 CCDC80 CCL23 CD200 CES1 CETN3 CFD CHRDL1

Column: JAH3-14-e039195-s001.pdf-5-CINP
Genes (23): CRELD1 CSNK2B DARS2 DECR2 DOC2B EPHA1 EPHB4 FLRT2 FLT1 GATM GLB1 GRB10 GUCA2B HAPLN4 HGFAC HIBCH HP IDS IGFBP1 IL12RB1 IL13RA1 IL1R2 IL6R

Column: JAH3-14-e039195-s001.pdf-6-KIR2DL4
Genes (25): KLC1 KPNA2 LEAP2 LRP4 LTBP4 LY6G6D MANEA MAP3K3 MICB MMP16 MST1 MXRA7 NANS NEO1 NEU1 OMG P4HB PARP1 PDK1 PHPT1 PLOD2 PLOD3 PPIH PPIL1 PPP1R14A

Column: JAH3-14-e039195-s001.pdf-7-PRSS22
Genes (25): CRIPTO PRSS8 RALB RAP1GDS1 RARRES2 S100A12 S100A6 S100A7 S100A9 SERPINA1 SERPINA5 SHANK3 SNX1 SPINK4 STARD5 STUB1 SUB1 SVEP1 TEK TGFBR3 TIMP1 TIMP2 TIMP4 TINAGL1 TMEM132A

Column: JAH3-14-e039195-s001.pdf-8-TPSB2
Genes (6): TXNDC12 TXNDC15 USP15 VAV1 VNN2 ZG16B

Column: JAH3-14-e039195-s001.pdf-9-Trait1; JAH3-14-e039195-s001.pdf-10-Exposure
Genes (38): ADH1C APOA4 APOA5 APOB APOC3 C5 CALB2 CCDC80 CFHR3 CSK CSNK2B EHBP1 FOXO3 IL1RN IL6R INHBC KLC1 LRP4 LTBP4 MAP3K3 MCL1 MMP13 MSMP MST1 NFKB1 OMG PCSK9 PDLIM4 PLAU PNKP RAB21 SHBG STAT3 TIMD4 TREML2 UBE2C ULK3 WWOX
